Paper: PMC8901817 (part 1 of 3)
Gene lists read by software from the paper's tables and supplementary files (Rummagene). Names were converted to human gene symbols, whatever the organism studied; row order is not kept.

Column: 13238_2021_860_MOESM4_ESM.xls-Exo_up_hPMSC-Upstream_Regulator
Caption: Supplementary material 4 (XLS 1400 kb)
Genes (1502): TNFSF13, RBCK1, CDC25B, IL6, SMAD2, PTGS2, HGF, CCN5, SERPINH1, BMP10, PBX1, PROK1, TYROBP, EDN3, C9, FKBP8, CTSG, SSRP1, IL4, PSMD10, BUB1B, PAX6, ARHGDIG, TAF4B, TFAP4, ZBTB16, IGF1R, NUCLEOLIN, LIN28A, RALA, WNT3, BTG2, RLIM, KIF3A, NCOA3, CBX5, SENP6, CGA, NOSTRIN, AGER, CCDC88C, TNFRSF1A, PTP4A3, GNA13, RABL6, HDAC5, HNF1B, DSCAM, SOX10, PPP1R13L, RET, HOXC5, FGF7, ANXA1, S100A8, ADAM17, PURA, CHFR, TRAF3IP3, PLAU, PIM2, CDH5, STS, FGFR1, TNFSF13B, CCND3, YY1, RPS18, TNFSF11, NOTCH3, MED13, MAP2K1, SOX9, PYGO2, SUMO3, RBL2, RNF20, TIMP1, AFF1, F3, TLR9, ITCH, TRAF2, MBD3, OTUB1, ARAF, ACTN4, AMOTL1, SIN3A, TLN1, NUPR1, TSC22D3, EIF2AK1, FGF4, STK11, NEUROG1, PRRX1, DESI2, CPE, LILRB1, SNCA, SH2D5, MCM2, JAG1, HDAC2, NMB, MLLT3, PRSS8, F7, CDK8, RC3H1, SIN3B, SRSF1, THPO, ZYX, MAP3K8, LEP, ETV1, MACROH2A1, FZR1, DNMT3A, SENP2, CCL2, NGFR, NME1, JUNB, THRA, PRKAA2, TRAF7, CLDN7, WNT7A, NCOR2, PDLIM2, SUV39H1, IKBKB, CD38, ETV5, PLK4, ZNF217, PHIP, IFNA2, BCL2L1, CD28, MMP2, TRG, TAL1, ORC2, GNAQ, PGF, CXXC4, KIF1B, UBE3A, DSCAML1, KDM1A, ST14, HSP90AA1, MRTFA, ACVR2A, CSK, APOA1, USP1, RPS11, HSD17B12, ENO1, GNRH1, SUCNR1, BATF2, F2, CSF2RA, PXN, HOXC8, RNF187, CSNK2A1, H2AZ1, CAPNS1, CFL1, PKM, ROCK1, MECP2, CITED2, TAC1, NRG1, SNW1, FOXF1, ACVR1C, TLX1, ZMIZ2, GATA1, JAK3, PSEN1, ACTL6A, MAP2K2, HOXA10, NOTCH4, SNAI2, PLG, PRKCE, ATF3, IL15, S100B, TNFRSF11B, FBXW7, BRD4, NHLH2, IKBKG, POU4F2, AZGP1, MTA3, DMD, EFNA4, LAMA4, UGDH, GTF2I, KMT2D, NELFE, HIF3A, LBH, G0S2, CYP19A1, NR1D1, SCAP, ZNF382, TGFA, NFATC2, YOD1, TOR2A, CDX2, CREM, PTPN6, HSPB2, SP6, CDKN1B, JAG2, HOXA13, GLI2, SCN1B, PRKCD, TLR7, PCM1, PITX2, SRY, FN1, SRSF3, P2RY2, ELAVL4, CKAP2L, GLS, MEX3A, IL11, SMPD2, HDAC1, IPMK, IRF4, MYB, PRKD1, PCSK9, EWSR1, GFRA2, MTA1, IL20RA, STAU1, IL1A, STAT5A, NTF3, STAT4, IL10, APBB1, RANBP9, BCL2, OLR1, HOXB4, AVP, TNFAIP8, FANCC, PDE4D, CDK2, FEZF1, PRDX2, MED16, DDX17, PRKG2, ZFP36, PIAS1, USP8, CDK9, TP53, TEX11, POSTN, COL9A1, GAL3ST1, ARID1A, NUCB2, IL1R1, CALCA, MEF2A, RAP1GDS1, ALDH1A2, AHNAK, KAT6A, FUBP1, RPS6KA3, FGFR2, TNFRSF14, PAEP, MET, HMG20A, NR4A1, MVP, SPI1, EIF3E, GNB1, RING1, STMN1, SMURF2, CCNT1, CCN3, TOP2A, REV1, PRKAA1, FGFR4, RPL12, CLOCK, AURKB, RAB11FIP3, NR2F1, MAP2K4, SH2B1, NR1H3, TWIST1, HMGB1, MAPK14, THBS1, DCN, APEX1, H1-2, PTK2B, NPSR1, PTGDS, PPIF, IGFBP2, SIRPA, TRPS1, CCNE1, SQSTM1, BIRC3, PPBP, ELK1, PRDM1, NPPA, NTF4, IL7, SF1, ERF, GLI3, HIVEP2, PBRM1, RAD9A, HIPK2, BMP4, NFKB1, HOXA4, HOXB5, DACH1, TEAD1, PIAS2, RBM5, MYBL2, RASA1, IFT20, FYN, SOX17, CIDEC, NAE1, NFYB, CBX7, LLGL2, MEP1B, ING2, LTBP1, AKT1, MXI1, GCLM, NDRG1, KSR1, ZNF423, THRB, BAMBI, ICAM1, HOXA3, EGR3, ATP8A2, PTBP3, GATA4, TRRAP, DAPK1, UPF1, OGA, SREBF1, S100A7, IL26, CDH1, NSUN6, RAD21, NET1, NKX2-1, PAX9, TSC22D1, LDB1, PTAFR, GDNF, PAPPA, STK40, ADCYAP1, HMGCR, TERT, SRF, HAS1, MAD2L2, EIF2AK2, ASXL1, MIB1, ZMIZ1, ETS1, CHADL, CEBPA, DNMT3L, CD24, FOS, BPIFB1, MKI67, PTP4A1, ELANE, ACAT1, MESP2, RPS6KA5, LPAR1, TCIM, POU2F2, VEGFA, ATN1, NFYA, COL5A1, NLRP12, ADAM12, INHA, SCARB1, ZNF451, XRN2, SH3KBP1, ITGB4, GNL2, CRY2, AGA, E2F2, KLF4, LNX2, EGR4, PROC, IL2RA, MCM7, FBN1, TMPRSS4, FGFR3, EP400, BRCA1, TCF4, KLHL2, YWHAE, TGFB1, HIF1AN, RNF138, DGKA, ERN1, DACT3, CKS2, SPRY4, AGT, MYZAP, HSPB3, PDPK1, RND3, ZBED6, ZFPM2, EBF2, DOCK8, ADAMTS1, IRS2, BRD7, CAMK1, GPS1, MGP, RPL11, JUND, VIM, PDGFC, NHERF2, HDAC6, OTUD7B, GAS2L3, CD9, RALGDS, TNKS, STEAP3, HMGA1, SEPTIN9, DYRK1A, ICMT, EIF4E, BMP2, POLR2A, ERBB2, ALK, HOXB13, WRN, SRD5A1, OGT, EFNA3, SUZ12, GNB2, PCDH11Y, ASCL1, LGALS1, DLX2, CDC42, MYOC, BTK, CANX, SYK, DPY30, IL2, HSPG2, PELP1, CCNA2, SFN, GPR17, RAP1GAP, FAS, CCK, ARF1, CDK4, RACK1, WNT1, MSTN, BCKDHA, HIRA, ACTB, KDM2B, RBX1, ESR1, LPA, SAMSN1, WTAP, SASH1, ITGA6, ELK3, BRD2, SNAI1, CREB1, CHD1, CCL3, AGR2, MYCN, VIP, PRKACB, CKS1B, ETV3, PLA2G4A, IL31, REL, NOX4, TGFBR2, MED1, TCF7L2, ATAD2, IL2RB, EDN1, WT1, ARRB1, AR, HELLS, NMU, EPAS1, KLB, EIF3M, EGFL7, TIMP3, MIA, LRRC26, SAV1, IL3, LAMA3, MRTFB, CTLA4, SPZ1, AMOTL2, ATP7B, HPSE, FOXK2, SMOC2, JAK1, ING1, DDIT3, GNRH2, CCL5, FLI1, MGAT5, MEF2C, RUNX2, EPHB1, BCL2L11, PPARA, PTGER1, CBFB, P2RY1, PTGER2, RAF1, SOX8, RBP4, CAMK4, ATG7, HTT, ELL2, LSM1, RPL5, SOX4, TCF15, MAPK10, HDAC3, DIO3, PRKACA, S100A6, ANKH, NR4A2, PF4, EZR, PDCD10, PCGF2, JAK2, ELAVL1, KIDINS220, NOS3, SPRY2, ELF3, RARG, ASAH1, RAX, CXCL12, CXCR4, IFNB1, TPR, FOSL2, GDF2, DDR2, STIM2, CRH, TGM2, FASN, ITGB1, TFDP2, CSF2RB, MAPK12, TFAM, CD44, NSD3, TGFB1I1, CDKN2A, URI1, IGFBP3, GPC3, FERMT2, FANCG, SLC48A1, MYOCD, AFP, PTPRC, CCAR2, RAD51C, E2F3, MAPK8IP1, SH2B2, SUFU, HMGB2, ORC6, SMARCE1, ADA, RAB23, ATF2, DAPK3, CUL4B, INTS11, SPRY1, GFAP, ADM, MST1, PLAUR, APC, TET2, FGF1, AKR1B1, ELF5, OMG, HOXA5, XDH, FGF21, IL1B, ACSL4, HTATIP2, DNAJB6, EGR1, PFKFB4, TOPBP1, REST, FOSB, SERPIND1, KCNJ2, PFKFB3, N4BP1, MED13L, HBB, APOE, ITGA9, SLC16A2, DES, IL33, SAMD4A, ACE2, STAT3, FLT1, HSPB1, SMAD4, WDTC1, TNFSF14, ITGA3, EIF3I, ACP1, E2F4, NRP1, CTNNAL1, FLCN, RPS6KA2, CDK19, LCN2, ADRA1A, GSTO1, ADAM10, SOX2, INSIG1, NPC1, NAMPT, EHMT2, MAPKAPK2, SOX7, FMR1, PLCG1, NF1, BAG1, RB1, UCN, NT5E, CR1L, MMP9, XIAP, SPARC, ALOX15, CNR2, IGF2, CDC73, CDK1, WNT3A, ROCK2, IFNG, DGKE, MAPK3, CHI3L1, KCNMA1, ID2, RPRD1B, RCOR1, ETS2, TBX5, HES1, LRP1, CDKN1C, LMNA, PRKAG3, RAB7A, IGF2BP1, DTX1, AJUBA, LCK, STAG1, PKD1, IFRD1, KLK4, LCAT, IRF6, KPNB1, AIMP1, MDM2, LIMS1, BMP6, PDGFB, PAK2, KLF6, IRS1, ITGAV, CFLAR, SMO, F10, EIF4G1, ASCL2, FLT3, TREM1, IDH1, TNIK, COL18A1, FADD, NTS, TRPC1, KDM8, PNPLA1, MKNK1, SFRP1, PTGES3, CHRM4, MGAT3, CD160, NR0B2, STX2, SULT2B1, ADORA2B, ZBTB17, PPARD, ISX, CHUK, PRKCA, BMP15, SPP1, TET1, SYVN1, CD40LG, PRMT1, NCOA1, PIK3CA, NFYC, LIF, ZFP36L2, IL11RA, ANXA2, SNRK, SPHK1, CHD7, KLF2, E2F7, INSR, LRPAP1, TFDP1, IRF3, ROR1, HIC1, PHF21A, TMEM231, ATF6, RPTOR, PNN, PORCN, VCAN, RFX1, C1QL1, NSD2, FOXC1, SIRT1, EFNA2, HMGN1, SLC5A8, RBL1, RGCC, NRAS, ELK4, LPAR3, GPI, MC4R, TLR4, GCLC, GPNMB, TICAM1, WNT5A, DIRAS3, SUMO2, CLDN2, ELN, RYBP, POU5F1, CDC27, CDKN1A, ATP6AP2, ERVW-1, TSC2, SRGAP1, RASSF1, CTSS, APOA4, FOXL2, NEDD9, VDR, LAMB1, CBX3, LSP1, NR3C1, OSM, UXT, FGF19, CDC20, CTCF, RPL15, CHRM3, IRAK4, ARSA, ADAMTS18, BLNK, LIPE, PLA2G10, ERBB3, PLSCR1, CSRP3, MCM3, GDF7, PRKDC, FOXO4, E2F5, HSPB6, TGFBR1, PPM1D, PTGES, SRC, STAT1, DICER1, GON4L, NAB2, CUL1, CTSB, RPL23A, NCF1, ST6GAL1, GPS2, ILK, LPL, MXD1, GDF9, GABPB1, ALOX12, MARCHF3, LHX6, PKNOX1, NAA30, PLAT, RBBP8, MMP1, CHGA, PLAG1, MST1R, CHEK1, EPO, SIX5, PHF8, FOXD1, ID3, SP2, APOA2, DUSP1, HOXD3, CMKLR1, EOMES, RB1CC1, MAP3K10, PRKCZ, PROCR, FOXM1, CCN4, ERBIN, ONECUT1, EIF4G2, PDGFD, RARRES2, DLK1, SMAD6, ORAI3, FEV, PON1, FFAR1, S100A9, RXRA, CTNNB1, CTBP1, S1PR2, CRY1, EGLN1, KNG1, MPL, WBP2, MITF, RPL35A, NKX6-1, AXIN1, NIBAN2, TNFSF10, ADRB3, CISH, FOXO3, KRT14, NRG2, ORC1, SHH, SPTBN4, TASP1, ARID4A, PDX1, SLC40A1, ABCC9, ETV6, LEF1, HDAC4, CEBPB, LRP6, PRKD2, BGN, PPP2R2A, DRD1, GAST, HAND1, HEXIM1, ETV4, EPHA4, ID4, RUNX3, RRP1B, IL5, MEF2D, TEAD2, GNAS, PTK2, POU4F1, GCH1, FTO, IGF1, PELI2, EHMT1, MAP2K5, KAT2B, EGF, CCND1, SUB1, C5, PTPRJ, BCAR1, ABCA1, SKI, NREP, TFF2, SUPT16H, SDC4, EXT1, PCYT1A, HCRT, KIT, AHCY, NRXN1, HSF1, SIRT6, FOXG1, SFRP4, EED, MCM4, PRNP, MEFV, CD200, HBP1, DVL2, NGF, HSF2, CCND2, DIAPH1, IL13, PARP1, SMAD7, ACVR1, KMT5B, KMT2E, HOXB1, PIN1, CDK2AP1, GNL3, BRAF, PRKCB, PRKG1, HYAL1, CHRM1, SP100, PDZK1IP1, NFKBIE, CDKN2B, IL1RN, LY96, INHBA, SBDS, ATE1, PTTG1, SHC1, SHCBP1, DAB1, GNA14, HLX, TAP1, TRIM33, CCN2, VHL, NEURL1, HMOX1, KDM3B, TXNIP, BPI, NOS1, FBXL16, DLC1, MIF, ENPP2, WWTR1, MEP1A, DIO2, RNF111, TRPM2, TAF4, KLHL3, STX6, TKT, RCAN1, MEOX1, DLX4, MED12, RHOB, NELFCD, GSTA4, LGALS3, ADRA1D, NF2, AREG, FANCA, GPC6, YBX1, CD99, MECOM, FLII, EGFR, UBE2I, SEL1L, DCAF1, TXN, CARM1, C9orf72, SMAD1, ATR, ABL1, NDUFA13, PHLDA1, AHR, BLACAT1, LDLR, HRAS, GLI1, FAM3B, PIM1, SENP7, BTC, CCL15, PRCP, ID1, IKZF3, MYOD1, DGCR8, RUVBL2, PTX3, TFAP2A, TOB1, GNMT, CD244, KLF11, PSMB11, GHRHR, HSPB8, CAT, VLDLR, CCKAR, BMI1, WNT2, NR4A3, PARPBP, GLP1R, TCF3, BMX, BHLHE40, CBFA2T3, CREBBP, CD40, PIK3R1, FOXF2, MYT1, RUNX1, ADAM9, CRBN, GRP, SPTAN1, DAB2, SERPINE1, NOTCH1, SMARCB1, IL36RN, TLR3, BSG, PRDM5, CSF2, BNIP3L, PBX2, NRIP1, PTPN3, CEBPD, C1QA, USP48, TMSB4X, MAPK8, SP110, BIRC5, MESP1, CSF3, ZNF300, RELA, MAP3K1, H3C6, MEOX2, ABI1, F2RL1, ANGPT1, TP73, MYD88, CX3CL1, SMARCA4, RARA, FOXP3, ARHGEF11, CDH16, PTH1R, IHH, HCAR2, E2F6, EPHX2, EFNA5, ATM, FOSL1, NFKBIA, NME3, FSHB, FGF2, MUC1, HIF1A, HSPA9, PCLAF, TNC, COPS8, NTRK2, ITK, HAND2, HNF4A, TBX2, KAT2A, HUWE1, ADCY1, YBX3, CD36, PAX5, PINK1, ESR2, CELA1, GADD45A, DGAT2, NDN, IGFBP1, LATS2, MYC, S1PR3, B9D1, MAP3K5, TLR10, TEAD4, TP63, APP, CXCL3, KMT2A, TFPI, SP3, ADAM19, SELP, BMAL1, MFN2, NR5A2, RHOA, SND1, MAP3K11, LPAR2, GNA15, ARRB2, TRIB3, EEF1A1, NLRP3, TIFA, ACSL5, MAPK1, ZEB1, EMP2, ARNT, ROR2, KCNQ4, PTPRB, FGF8, SFTPA1, CDKN3, SP1, ITGA2, LTB4R2, ATF4, PPARG, HBEGF, EZH2, CDK5R1, CUX1, RAC1, TLE1, LMO2, PLK1, ATF5, MTOR, ARHGAP31, MCF2, CTBP2, SCX, AKIRIN2, PLK2, COLQ, HSPD1, ANGPT2, FOXO1, LGI1, NELFA, REN, TTYH1, SPDEF, RARB, PTHLH, CDK12, GDF15, JARID2, ITGB3, CCNK, EPCAM, LEPR, EBI3, HNRNPA2B1, NR3C2, DKK1, GPR37L1, ELMO1, CIP2A, NANOG, TPM3, HABP2, EP300, IL1R2, CAV1, YAP1, PMP22, CPEB1, PML, CCN1, BARD1, AIP, NLRP2, S100P, WNT7B, BDNF, ACOX1, CARTPT, CASR, PTEN, LIN9, MEMO1, PAX3, ADRA1B, COL4A3, LRAT, KLF5, ERG, GMFG, CASZ1, BTRC, CPXM1, F2R, CYP24A1, GAS7, ITGA5, STRAP, PGR, VTN, PDCD4, SNIP1, UTP18, TGIF1, BCL3, ATF1, RBPJ, KDM3A, DLL4, CSF1, SETD2, PPP1CA, ELL, EFNA1, EPHB4, ERBB4, IL27, LY6E, GIT1, PAX8, E2F8, SKIL, CIC, TGFB2, MBD2, FAT1, F2RL3, RBM14, AMOT, GJA1, TEAD3, NKX2-3, KDM4C, EHF, KLKB1, IAPP, MAX, PDGFRA, IL17A, TGFB3, TFRC, INS, MEN1, PPP5C, MAPK9, PARK7, GSK3B, SAFB2, KDM5B, COMMD1, MAML1, IKZF1, PRKAR2B, AGTR1, RPS12, SPINT1, KDM4A, PTH, BMPR2, ADIPOQ, JUN, RPS15, MASTL, BMP7, TAB1, LYL1, ADRA2B, ENG, E2F1, MAPT, TNF, HOXA9, RPS6KA1, KRAS, FBXO25, MAPK7, TGFBR3, GATA6, SOD1, ITGAX, PROK2, STAT6, NFAT5, TFE3, H4C3, RETN, SKP2, PAK1, SMAD3, TRIM16, ACVRL1, GPER1

Column: 13238_2021_860_MOESM4_ESM.xls-Exo_down_hPMSC-Upstream_Regulator
Caption: Supplementary material 4 (XLS 1400 kb)
Genes (1006): BRD4, FGF13, THRA, GAPDH, PPP3CA, STAT1, DICER1, RORA, TET3, ARNT, ZBTB20, TFAP2A, RLN2, ABCA1, MAP2K7, RAF1, SIRT6, MAP3K4, TLR2, HDAC2, AMH, LEPR, RUNX3, STAT5B, PCYT1A, PTBP1, COLQ, TAF4B, WT1, MAPK8, MBD3, MYOC, NR1H2, FOXA2, CNTF, PDE6B, KLKB1, USF1, PRKCD, ZFPM1, PTH, TDO2, F2R, INSIG1, ALDH1A2, DLX5, CPXM1, NOX4, ICMT, S100A11, DCAF1, CLEC4G, GHRL, LTBR, LEF1, EPO, NTRK1, IGF1, SUPT16H, FGF12, HOXA3, SIRT3, WNT3A, TET2, NR1H4, WNT5A, PLCL1, GLIPR2, CXCL8, PARPBP, LCAT, TSHZ3, BRCA1, POU5F1, CITED1, PKNOX2, APP, CD5, KLF11, SOCS1, MAFB, CAT, PRMT1, ANXA7, SOX3, STEAP3, DSPP, ISL1, TSC2, GNE, HSPA9, MYBBP1A, SOX9, HOXD11, CYP19A1, FAS, HOXA10, ADIPOQ, PGR, POSTN, ZDHHC5, TWNK, NCF1, IL33, BSCL2, PTEN, OLR1, NME3, SPRY1, RIOX1, LRP1, TP53, LRP6, NFAT5, IL32, FH, AKT2, HTR4, SMARCA4, TLR3, LIPE, PDX1, MYOCD, PRLR, APOE, IHH, IRS1, CCR2, SMPD3, PTGER4, PIK3CA, KDM8, CCAR1, EHMT1, LHX1, ARNT2, IL17A, RGS4, IRF3, SLC39A14, MBD1, SNAI1, ZNF148, RAPGEF4, IL6, LHX2, GATA6, IFNG, MAFF, ETS1, HMGB2, MAP2K3, ACO1, MAFK, RXRA, NFE2L2, PRKAA1, LRPAP1, LMNA, EFNB1, MUC1, KLF3, PRKCA, CAPN3, PNPLA8, MEX3A, GNA15, KITLG, DGCR8, AGT, CCN3, NSUN6, MEIS2, APC, MTOR, CBLC, TOX, DDIT3, TNFRSF1B, PTH1R, AP2M1, PLAU, CSHL1, AMELY, MDM2, CA9, PRL, LILRB1, MECP2, SMARCA5, HOXA11, SULT1E1, HIVEP3, CCNC, GBX2, EGR1, ITGA5, RELA, MAML1, CASZ1, RYR2, OSM, VEGFB, BMP1, BMP7, TWIST2, HNF1A, SP1, DSCAML1, MUSK, RHOC, ACKR3, SOX1, PPARG, FOXL2, IL1RN, ACOX1, MIF, FMR1, FOXA1, GATA4, MEOX2, KRAS, RARB, IL27, LPL, STIM1, MBNL1, RARA, ELAVL1, BMAL1, S1PR1, TCF7L1, IFNL4, RUNX1, IL7, GPER1, FBXO42, FASLG, ATG16L1, KIF1B, IL1A, PRAME, ACVRL1, SPINT1, TFAP2C, SS18, STX2, UCP1, MMP7, NFYB, AHR, IFNL1, WNT1, CHUK, ABCB4, CGA, SPI1, OTX2, ELK1, OGA, CSF1, TBXA2R, CDK9, CBX5, MSTN, PKD1, IRX1, ACOT13, FSTL3, MAPK12, SMAD4, JAG1, INS, FRS2, ZDHHC2, CHD4, LRRC26, ATP8A2, GMNN, SQSTM1, FANCD2, SMAD3, GNRH1, GNA14, SAMSN1, TRPS1, ATP5IF1, CPE, MTF2, BRAF, MSX2, EGR3, SENP3, SERTAD2, SMO, GFI1, IRF2, IGFBP2, BTG2, EGFR, PLA2R1, TAB1, CDK19, TNC, PARP9, ACVR1, TSC1, PRRX2, PLAA, CCN6, IFNAR1, HMOX1, CCNT1, DNASE2, MYOD1, CHADL, DSCAM, IDH1, F2, CDC73, IKZF3, AQP1, STAT5A, STK4, CBLB, GNAQ, ATF2, WBP2, MED28, FUT8, PNPT1, BMP6, USP19, TCF4, SOD2, CBFA2T3, MAPK7, COP1, MPO, SOX18, IL12RB1, GPX1, EIF2AK2, HNRNPK, CAMK2D, MLXIP, SOD1, DNMT3A, EFNB2, ADORA2A, NDP, METTL3, LTBP4, PAX7, FGF18, FAF1, LMO2, NFIB, TMBIM1, TINCR, SKIL, LGI1, INSR, TNFSF11, P2RX4, FABP1, TSLP, NOTCH1, TIMP1, TCF3, SAFB, LDB1, RAD21, MAP3K7, MAPK6, ITGA11, MAX, PRDM16, TPM3, SETDB1, MYF6, GSR, S100A9, TEAD2, OGT, RAC2, NPC2, CCL2, CD9, HMX2, MAP4K4, ABCB7, CREB1, MITF, NT5E, ADAM12, EPAS1, ZMPSTE24, RORC, CLOCK, PENK, WAC, EBF2, FDFT1, PAK2, SGCB, RHO, TEAD3, AMBRA1, PAF1, LGR4, EPOR, BMPR1B, TCL1A, CD44, ANGPT2, RBPJ, ADAM10, YY1, FSHR, NOX1, IL1B, WWTR1, GREM1, LMNB1, TRIM24, IL10, PRDM8, SEL1L, E2F3, ERH, IRF9, GDF2, COL5A1, NGF, HLX, CHCHD5, RARG, CETP, CISH, SAA1, SERPINF1, KDM3B, PRKCE, RIGI, ESR2, EP300, CCL18, COL18A1, ADCYAP1, POR, HOXA13, NR1I2, PTF1A, LGR5, CAV1, GATA3, MOAP1, NRXN1, MYRF, PML, STAT4, NR3C2, MAP2K6, RELB, NSD1, FOSL2, PRKAG3, ATXN3, IRGM, CFTR, SOCS2, PTGES3, FGF10, MET, IL6R, RXFP2, CTCF, SMAD7, GH1, PPARGC1A, MRTFB, P2RY6, GDF9, CDK2AP1, IL18, DNMT3B, SNCA, GNAS, SPIN1, ZBTB7B, PPIF, TCF20, CRTC1, SHC1, TGM2, MTA1, LHCGR, TAF4, ESR1, TRPA1, ZMYND10, TGFBR1, MBD2, TRHR, HIC1, SOST, GDF11, IRF8, DMD, MYB, VHL, APOC3, GLI1, STRA6, PLK1, FOXC2, ZUP1, SATB1, MAP3K8, GAS6, NOG, NKAP, SCARB1, MAFG, HMGA1, CD40LG, APAF1, CREBBP, PFKFB3, ACSL4, STAT6, MAPK9, WNT10B, BAHCC1, PRKACA, NR5A2, BACH1, XDH, LRP8, IFT57, MED16, RUNX2, MBTD1, SIX5, TLR9, FOXO1, PPP4R3A, TIMP3, FTH1, TGFB1, SNAI2, CTSG, TFF3, SLC2A1, NEDD9, RAC1, IL11, CD4, FTMT, C3AR1, KCNK2, TGFB3, ZNF106, SP7, NR4A1, IKBKB, IL15, CXCR4, FGF1, SRF, HSPG2, MAP3K14, ATN1, BHLHE40, SREBF1, BMX, MAPT, FNDC5, ALB, AKT1, ADRA1A, BCAP31, MEF2D, TERF2IP, TRPV4, SLC25A13, AR, HOXC11, EBF1, EEF2K, COL17A1, NCOA2, TEAD1, CBL, TFRC, SMARCB1, CSF3, MRTFA, LY6E, CD40, LRP5, GRN, TERT, CLDN7, FOXP1, CCND1, DNAJC3, MYD88, NR1I3, MAP3K1, KEAP1, RNF40, SOX4, ST6GALNAC1, RHOA, ADRA1B, OSMR, ISG15, ERBB3, HOXC8, NTRK2, PRMT5, RNF31, SP3, ATG7, DRD5, IL4, SMAD1, TRIM28, SLCO1C1, CUX1, ITGA9, TCF21, EGF, STK40, ERBB2, CTNNB1, STAT3, TRAF3IP2, SMAD2, DIO3, EOMES, ANLN, CCN2, PDE8A, FGFR1, SH2B3, LYN, RIPK2, CX3CL1, SP110, DUSP5, BMPER, ECSIT, ACTN4, MAPK14, TGFA, FOSL1, DYSF, TAS1R3, PIK3CG, ALKBH5, CEBPD, TARDBP, GSTO1, MEF2C, PAX3, ROCK2, HNRNPAB, IFNAR2, RET, LCN2, PLCL2, JAK1, DUSP1, TLR4, TGFBR2, KLF4, AIP, S100A4, LGALS1, SPHK1, CHI3L1, ACSL6, HGF, NUPR1, PRKAA2, PRKG1, ID1, UBD, BMP15, PRKRA, KLF2, RC3H1, IFITM1, ITGA1, CD28, ADRB1, IL31RA, BMP2, KMT2D, ELANE, SLC39A8, CCL5, NKX3-2, GPS2, PELP1, USF2, HEY1, ADIPOR1, H3C14, FZD7, IL2, ITGB1, BMP10, NOCT, IFNGR1, POU4F1, THRB, KCNE3, POU2F1, ACTB, ETV5, RCE1, HTR2C, DRD2, NEUROG1, CASP1, CD38, PANX1, INHBA, PITX2, PPARA, PIAS3, IGFBP4, THY1, NOS2, RXRB, OSBPL8, S100A8, IL5, IRF6, RETNLB, AGER, IL1R1, DIO2, PTHLH, MMP9, COL7A1, ID3, FOXF1, JUND, NR3C1, NPFF, HIF1A, PDLIM1, PLIN5, BCL2L1, SLC13A1, F2RL1, FN1, NKX2-1, HSF1, IFIH1, NFIX, AEBP1, RNASEH2A, CEBPB, BDNF, OSR2, INHBB, NCAM1, EGR2, ADRA1D, PIK3R1, MRPS18B, CSF3R, ROR1, FOXF2, GRIN3A, NPC1, KDM1A, IL13, SEMA7A, IKBKG, MTF1, NKX2-3, HOXC6, TNFRSF14, MSRA, MAPK1, HOXC9, FOXO3, ANXA6, HDAC4, PTGS2, SIRT1, H2AX, MAVS, EPHB4, SUZ12, TREM1, LGALS3, HTT, NFKBIA, ADAMTS12, MBTPS1, TNFRSF8, PPIG, ID2, FGF7, MYC, EDN1, EOGT, NCF2, EDNRA, SRA1, SPARC, THRAP3, CARM1, FZD8, FGF9, CDKN1B, PRNP, VGLL3, APOA1, NF2, IFNB1, RAPGEF3, SND1, SRGN, SHARPIN, LY6K, FOXO4, SHH, POMC, ERBB4, FGF2, INHA, TXNRD1, FOS, PRDM1, IRF1, MTG1, SDC4, IGF2R, LAMC1, VEGFA, TWIST1, FBXL5, BCL6, SPINDOC, INSIG2, BRD2, CYP1A2, IFNA2, NPPB, NKX3-1, FGF8, S1PR3, IFNE, HAS2, RASSF1, PTGS1, C9orf72, CUL3, SULF2, ITK, FAM3B, TCF7L2, HRAS, PROC, PDLIM2, SYVN1, TNF, TNFSF10, PTK2, CTF1, FOSB, TFEB, NOS3, MAP2K1, FASN, CTR9, PTN, NPPC, BMPR2, CLCN1, IL17F, TEAD4, CYP2E1, FCGR2A, UBQLN2, CXCL12, JUNB, PSMB11, EGLN1, RHOJ, NSD2, EFEMP2, PLAG1, DDR2, CIDEC, SAMHD1, HOXA9, SMC3, ETS2, FEV, TGFB2, MAPKAP1, SOAT1, IGF2, SREBF2, FBXO32, ZBTB16, NFKB2, NRAS, TCF12, IL11RA, NAB2, CDH11, EED, SETD2, SPP1, SFRP1, CSF2, CERS5, HIPK1, TP63, CIP2A, NPAS4, CD93, A2M, HNF4A, FOXP3, KRIT1, BMP4, SMAD5, ATF4, CLDN1, CSNK2B, CNR1, HNRNPA2B1, STAT2, TNFAIP2, SOX2, CREBZF, DAB2IP, COL4A3, MBIP, GPD1, HDAC10, IRF7, IKZF1, CEBPA, MAGED1, TSPO, ATF3, ACKR1, HIPK2, EIF2S1, IBSP, GCG, USP18, PGK1, SIM1, PROCR, LIF, HSD11B1, NR1H3, CNOT7, JUN, UCHL1, MGP, ARID2, FGF21, HAO1, SBDS, CLEC11A, VCAN, C5, PFN1, RPTOR, P2RY4, FGFR2, TNFRSF1A, GNA11, DCN, MFSD2A, EZH2, FBLN2, PDGFB, TENM1, RGS2, TP73, SPTLC2, LEP, IL10RA, NR4A3, MAPK3, NREP, DNAH8, ATXN7, GABPA

Column: 13238_2021_860_MOESM4_ESM.xls-OA_up_Exo_down_Mouse_joint-Upstream_Regulator
Caption: Supplementary material 4 (XLS 1400 kb)
Genes (600): FES, ENPP1, TNC, PROC, FTH1, RELA, CSF1, BCL11A, PTK2, IL1R2, RBCK1, ASCL2, CKAP2L, DMD, TP53RK, COL4A3, ITGA4, STX2, EP300, MBD2, AJUBA, OGT, CLTC, AMBP, RECQL, CEBPE, CMYA5, ACSL6, FOSL2, C3, SLC2A12, PIK3CA, CHADL, PIK3R1, GSTA4, MRTFA, SCGB3A2, PTPN6, CEBPG, LARP1, IL15, SENP3, PDGFB, FBLN5, DNM2, IL2, ETS1, EGR1, SRF, TSHR, LGALS1, BTBD7, ZYG11A, BMP10, FGF2, GNAS, TMBIM1, ARNT2, STAT3, NFAT5, ARID1B, DCAF1, CDH4, MBOAT7, ZYG11B, RRP1B, DLX4, KCNMA1, WAC, EIF4E, FAM3B, SMARCA2, DSG2, RUNX1, GNA12, CHUK, CRABP2, LAMC2, CAMK2G, TUT1, PTPN9, DNM1L, LEP, TBXT, SLC5A5, IL4, BRD2, IKZF1, MEF2C, MAP2K6, NFIA, ADCYAP1, GABPA, HRH3, SMARCD3, BIRC5, GPR34, JMJD1C, SNX27, HLTF, NRG1, HNRNPAB, RTN4, IL20, SOD2, ACSL4, ITGA1, MMP7, DDX5, SMAD7, CXXC4, PPP1R9B, ZNF24, MED28, NSUN6, ACHE, HLF, LRP6, FLT1, FLI1, RASSF6, SNAI1, DCN, YY1, CAPN1, ITGB1, S100A12, CTNNB1, SHBG, HMOX1, PHLPP2, PTCH1, MAP2K3, SYVN1, IFNA2, TLR3, HDAC10, HGF, NOS2, THRSP, ARID5A, CCN2, ADIPOQ, TCF4, KDM4B, SFRP2, TRPS1, CBFA2T3, S100P, FBLN2, LLGL2, TLX1, IFNGR1, MCAM, CSF2, MECOM, LDHA, TARDBP, IKBKB, N4BP1, JAK2, NKX3-2, TNFRSF1A, JAGN1, SUCO, CLPX, HEYL, LDB1, SKIL, FLT3, TDO2, OSM, SULF2, DUSP1, IL1A, SIRT1, TFEC, STAT6, RIGI, SEMA3F, NFKB1, MYC, CCL1, IL1B, JUNB, IFI30, PPP3R1, ADAR, IL3, RETNLB, SFRP1, SATB1, MIA, UCP1, ETV5, FOXN2, TGFB3, THBS2, SCGB1A1, BMPR1B, FUT8, IL33, VTN, MYBL2, TNIP1, PKM, CXCL8, CCR2, CAPNS1, SLC2A1, PLCL2, YAP1, AMH, CEBPA, IL10, PHIP, HIPK2, TASP1, OCLN, THBS1, TPM3, CUL3, ABCB6, KITLG, AGK, SP1, PIP5K1A, NMNAT1, RFXANK, EPOR, SIM1, PLCD4, ZBED2, FXN, ITGB5, EPB41, RXRA, ZFP36, BRCA1, KRAS, HYAL1, SOX4, SMARCA4, AIRE, NCSTN, YBX1, KAT2A, HNRNPC, AGT, ELF4, ID1, RAB23, TNF, PGK1, IGF1, RUNX1T1, HOXB5, E2F1, ERAP1, MACROH2A1, E2F2, IGFBP2, SP3, BMPR1A, TAPBP, PKP2, DERL1, IFNA4, CYP24A1, CDC27, GP1BB, RALBP1, EIF2AK3, TAL1, CSE1L, PAX9, KAT6A, INSR, RFXAP, EBF1, WNT5B, CNOT6L, PTHLH, NFYA, BCL6B, RELB, SPOCK1, PINK1, NFYC, ACACA, COLQ, VEGFA, TEX11, MED1, SCAP, MXD1, FLOT2, EPO, PTPN11, DPP4, CCNA1, SCUBE3, CDH11, EED, PRKCZ, CREBBP, NOSTRIN, MAP3K4, TCF3, SMAD3, COL5A1, CDKN2A, MMP12, F2, CD79A, NQO1, ANKH, HMGA1, CSF3, HTATIP2, PGRMC1, ORC2, TAS1R3, ZNF106, SMG6, ARID2, BAX, KAT2B, CTU1, TP53INP1, TBP, ELP3, CA9, AMELX, CD8A, MITF, EEF1D, MMUT, SLC13A5, SMAD1, RECQL4, SPARC, RUVBL2, KLF1, TIAL1, CREB1, ACOX1, LMO2, TREX1, SHOX, SSBP3, PPARA, PTH, KLF7, RGL1, IL32, SOX9, ITGB6, AP3B1, IL2RG, TLN2, TP53, TWF2, AP1M1, NUMBL, ZNF496, URI1, GIT1, SOX8, KAT5, ABCB4, FOXO3, BRD1, RHAG, ROR1, CLDN1, GREB1, CCN1, FGF3, ADGRF5, TP73, IFNG, ZEB2, RSPO2, CX3CL1, HOXA3, MYB, IL17A, DYSF, BRD3, ZMYND10, CELF1, MBIP, PAK1, MAPK1, ULBP1, SULT2B1, ID3, PTGIS, VCL, CASP6, BMP2, ITGA3, RCAN2, SLC19A1, PTP4A1, NCOA2, UROS, CA4, COL18A1, NFKBIA, CDH16, WNT3A, ALOX12, NCOA1, PTH1R, ELF3, ZNF219, MASTL, FOSL1, MKX, MUC16, HMGN5, CCR1, AEBP1, ADTRP, ANXA1, ALOX15B, RXRB, PLA2G5, HNF4A, SAA1, IBSP, FOXM1, S100A14, KLF2, CDC20, DEK, MYCN, CCL18, ITK, ERBB2, ELANE, NKX2-1, HOXA10, PLAG1, MAPT, BLM, ID2, PON2, TRIM28, KDM1A, SCIN, RBX1, RAC1, SULF1, KCNK9, GATA2, GNA11, FGF19, PLG, ITGB8, PCBP2, S100A9, BTNL2, JAK1, PPM1A, ASPN, FRZB, PKNOX2, CELA1, BCL2A1, SMOC2, GSN, KIF3A, ATG7, IGF2BP1, NAGLU, NR4A3, CEBPZ, EGF, RABL6, S100A8, CCN3, SMAD4, EEF1A2, LDLR, HAS1, HUWE1, ARSA, AKAP12, ENTPD5, AHR, ANK1, CABIN1, IKZF2, SMAD9, ADORA2A, SNIP1, ZFPM1, BTK, NFYB, ITGB3, THRB, RGS10, CR1L, MATK, CLUH, IL6R, VIPAS39, EHMT1, FBN1, NFIC, GADD45G, NRAS, HDAC1, TMPO, PPARGC1A, PBRM1, RNF17, TIMP1, HDAC3, MRTFB, MLXIPL, TRAF3IP2, SPI1, GFI1, CKS2, IL10RA, E2F8, CDC23, IFT88, COMMD3-BMI1, LTB4R2, PTGS1, EGLN1, SMAD2, HDAC2, MEFV, POSTN, RHOH, PIK3C3, ERBB3, ESR2, IL6, ETV6, ZBTB7B, BEX2, GATA1, THOC5, MYCL, CKS1B, ELN, SUCNR1, EZH2, CUX1, WNT5A, FAM168A, IL22RA2, IFI16, PML, CSF3R, NOTCH1, TCL1A, SSBP2, TBX2, AMELY, MAVS, RORC, PRDM4, ASAH1, NUDT21, ITGA5, DKK3, CEBPB, ALDH1A2, CD79B, CTSG, BMP4, ING1, NCOR1, EBI3, LRAT, HRAS, USP22, RGMB, PSMB9, PHGDH, H3C14, EIF3M, BCL2L1, IRF4, CIITA, FOXO1, ITGAV, TGFB1, FLT3LG, GH1, RUNX2, FSCN1

Column: 13238_2021_860_MOESM4_ESM.xls-OA_down_Exo_up_Mouse_joint-Upstream_Regulator
Caption: Supplementary material 4 (XLS 1400 kb)
Genes (291): CXCR3, CTNNB1, HOXB1, SNRNP70, BSN, RGS4, HOXA2, CCNL2, ADCYAP1, HOXB2, SIRT1, WASL, CAMK2A, RARG, PIGA, LGR5, ATP8A2, OGA, HTRA1, HOXA9, MYB, FNDC5, AGPAT1, FGF2, BCLAF3, ELK4, FKBP1B, FMN2, FOXA2, IFT57, BAG4, PIM1, RNF20, LMNA, MTOR, GIMAP1-GIMAP5, TPD52, KMT2A, SOD1, IGFBP1, LMX1B, ADGRV1, DNMT1, TGFBR2, CYP2C9, ELK3, DNMT3B, MOG, TNIP1, WT1, HSD17B14, NOXA1, CCN1, NGF, RNF2, ITGA2, SATB1, IGFBP5, CD74, SLC30A3, IGFALS, RBFOX1, LHX2, NRL, SLC6A1, COL6A3, REST, HMOX1, ST8SIA2, DSCAM, H4C14, LAPTM4B, ADIPOR1, MAP1S, PNPLA8, FOS, PBX1, FEV, CCL3, KAT6A, PDIA6, MET, ZNF217, PTS, RB1, L3MBTL1, CHRNA3, CADPS, WBP2, EED, KIF1B, FOXA1, RICTOR, HDAC6, FGF8, SOX4, PRNP, XRCC5, TUG1, SLC17A7, SNCA, UHRF2, ANKRD1, SATB2, PDE11A, CADPS2, SLC2A5, FOXP1, GLIS3, DMBT1, NRXN1, IL32, NAGLU, MECP2, POU4F2, PLIN3, CX3CL1, GABARAP, RASGRF1, NOCT, CARF, WLS, HIP1, CAMK2D, KDM5A, AGT, MAPT, LNX2, P2RX4, MESP1, NOSIP, NFASC, CKLF, ASB9, NHERF1, BLOC1S5, GRK3, PTF1A, TLX3, TGFB1, GABARAPL1, AHCY, CDK5R2, DNMT3A, NAPA, ZC3H8, ABCC1, MBIP, TFE3, RGN, HIPK2, RIMS2, ESR1, MEN1, GRM2, LEPR, PUM2, JAKMIP1, MBD3, PKNOX1, ZNF646, MGP, GAP43, SLC9A3, GRM3, HBG1, MAPK8IP1, RAB31, NRCAM, GATA6, DLL4, NOXO1, SRD5A1, FBXO32, RIT1, PPP3R1, CACYBP, SYCP3, MEIS2, MT3, LDLRAP1, MTF1, DNAH5, ACSL4, TRAF3IP2, HCN1, PRSS2, PCYT1A, EMX2, SUZ12, PAX2, PCDH9, CANX, MAPK8IP2, METAP2, SOX2, TLE3, PSEN1, APP, EEF2, PUM1, VNN1, S1PR1, FGF10, SPRY1, SYNPO, ATP4B, SPR, HP1BP3, IL24, NTSR1, WNK3, VDR, STAT5B, CACNA1D, FUBP3, SGTA, HSPG2, DRD5, CDX2, GBX2, S100A8, NBR1, ARG1, NEU2, EBF2, PDX1, ZNF134, ADGRG1, ANXA7, LEFTY2, ITPR1, COL17A1, CEBPD, INSM1, RPL10, NDP, NTSR2, YWHAE, HTT, NAMPT, TCF7, WWOX, EPHB4, TFCP2, CASR, YWHAZ, TPH2, MBD5, KLF10, LPL, SST, RPS29, SEC23B, SRPK2, CYTL1, DYNLT3, CYP19A1, MEX3C, UBE2V1, APOE, SLC39A4, GRIN3A, H3C14, DSCAML1, PAK4, EOMES, POU4F1, NEUROG3, NEUROG2, PRMT8, VEGFD, GLDN, KDM3B, IL36R, SIGMAR1, PRKN, BDNF, HSP90B1, GRIN2A, NR2F2, AP2A2, ASCL1, ATN1, BAIAP2, NTRK1, CDO1, RAI1, NKX2-5, FGFR2, PTPN1
